Paper: PMC12381227
Gene lists read by software from the paper's tables and supplementary files (Rummagene). Names were converted to human gene symbols, whatever the organism studied; row order is not kept.

Column: 41598_2025_16284_MOESM1_ESM.xls-Sheet1-Supplementary_Tab_1_PCR_primer_sequences
Genes (9): CCL2 CCL24 CD28 FOXO1 GAPDH IL6 IL6ST SYK TNFRSF1B
